Paper: PMC8389698
Gene lists read by software from the paper's tables and supplementary files (Rummagene). Names were converted to human gene symbols, whatever the organism studied; row order is not kept.

Column: biology-10-00768.nxml--Gene
Caption: After data processing and analysis, 29 differentially expressed genes were selected (**Table 2**)  Differentially expressed genes propertiesHNRNPUMRGPRDRPRD2TOP3AZNF85BAHCC1CCND3PHACTR4PMF1TELO2USP47DUSP10PRRC2BRAP1GAPASB12DIP2AFAM171A1LOC340515MARVELD2SIGLEC11ATP2B4CCDC64BGOLGA8BPQLC2SNX25SYS1CAP2FAM160B2FAM41AY2
Genes (27): ASB12, ATP2B4, BAHCC1, BICDL2, CAP2, CCND3, DIP2A, DUSP10, FAM171A1, FHIP2B, GOLGA8B, HNRNPU, MARVELD2, MRGPRD, PHACTR4, PMF1, PRRC2B, RAP1GAP, RPRD2, SIGLEC11, SLC66A1, SNX25, SYS1, TELO2, TOP3A, USP47, ZNF85
